Source: Rummagene, which extracts columns of genes from supplementary tables. Genes are given as human symbols even where the study used another organism, and not in the table's order.

Genes (23): B3GAT1 CCR7 CD14 CD19 CD27 CD274 CD28 CD33 CD38 CD4 CD69 CD8A CSF2 CTLA4 FCGR3B IL10 IL17A IL2 IL4 IL7R LAMP1 NCAM1 PDCD1LG2
Column: v1.xml-Table_1-Specificity

Paper: PMC5678938
